Gene lists read by software from the paper's tables and supplementary files (Rummagene). Names were converted to human gene symbols, whatever the organism studied; row order is not kept.

Genes (10): A1CF, A2M, CASP1, DDX55, FCN1, HSPD1, MICAL1, SETD2, SF3B2, SNU13
Column: 12864_2024_11032_MOESM1_ESM.docx-0-Primer

Paper: PMC11575114
